Paper: PMC13782971
Source: Rummagene, which extracts columns of genes from supplementary tables. Genes are given as human symbols even where the study used another organism, and not in the table's order.

Column: mmc2.xlsx-H1047R_vs_WT_Rep_1-Gene_Symbol
Genes (684): PIH1D1 ABI1 CGN RCC2 MAD2L1 CHMP2A MRPS22 TPM4 MTMR9 ARCN1 DDX47 NOAZFP TUBB6 COPA MDK EIF2S3 PDHA1 RPL36AL RPIA PRDX5 CBLL1 KRT77 CSE1L MDC1 MYBBP1A HMGA1 PPP1CB RFC1 MRPL13 SELENOI SRPRA SAP30BP POLDIP2 SBSN RPF2 TRAM1 PIK3R3 NAT10 SND1 SRP54 ALDOC YWHAE NEFL HMGB1 ATP5MF RPS21 POLDIP3 UQCRB BAG6 SUB1 PSMC5 WDR83 EMD PLEC BUB3 GGCT TAF15 TUBB4B GSTO1 SORBS2 RBX1 POLR1G G3BP2 CCDC6 RAB13 PFKP NELFE U2AF2 TNFAIP2 SOCS2 APEX1 LUC7L2 KRT17 HSD17B12 WASF1 MAP1B NHERF1 HNRNPC HNRNPUL2 LASP1 S100A8 CPNE3 THOC2 YBX1 TWF1 UCHL1 RPS28 KRT6B GLUD1 ZMAT2 CHCHD2 AZGP1 ARL6IP5 H1-2 PHGDH DDX52 S100A10 EPS15L1 ARL3 POLR2M RAB29 URI1 NSRP1 NOL7 ADGRL2 RPL28 HNRNPH2 CISD2 GOT1 FAF2 RPL29 SNRPD3 CAT FERMT3 TIMM23 PPM1G UBE2M HADH COXFA4 GSPT1 SDHB TPP1 TECR LSM6 CCT8 EXOSC7 CSRP2 ALYREF TP53RK BIN1 EIF2B1 PIK3R1 TRA2A SPTBN1 PSMB4 CLP1 RAB5C CHMP7 RAB9A LMNA PQBP1 EIF3F SRM CALML5 HSP90B1 RPSA FTSJ3 DNTTIP2 ATAD3B CCDC124 NOS2 RECQL5 GTF2H5 MLLT10 S100A7 TXN2 NAT14 SLC16A1 KHDRBS1 POP7 PABPN1 UFD1 CD2AP PALLD HNRNPF CFDP1 MYH1 MYH7B RPA2 CLPB CLPTM1 KRT4 LSM7 RBMX BCAR1 SNIP1 HYOU1 USP42 ATP5F1B CAST PRDX4 CYB5R3 COPS3 TOMM34 HSD17B10 NCAPD2 ATP5PD SRSF10 ELP3 CKAP5 CS TPT1 FLNA EPB41L3 PIP TOMM70 LTV1 KRT72 QPRT CCDC92 YTHDF1 CARD8 PRPF6 MKI67 METAP2 PRRC2C ALB ARF6 COA6 VCP FASN RRP7A RPLP0 GMPS EWSR1 SURF6 GTF2F2 IQGAP1 NAA10 PTGES3 CBFB DIAPH1 PAK1IP1 NUP62 CASP3 SEPHS1 CIRBP RBM39 CACYBP DBNL CST6 ADGRE5 ZYX HSP90AB1 SAFB2 TGM3 FNBP4 HMGN5 SURF4 EXOSC9 MOB4 TRIP13 BLMH SUDS3 WNK1 VIPAS39 HSPBP1 RBM3 SNAP29 HDAC1 LENG1 PIP4K2B LEO1 FGB PFDN5 GIGYF2 BCLAF1 DDB1 MRPS24 ALDH7A1 GADD45GIP1 EIF2A CNIH4 CTPS1 HNRNPA3 BAG3 POLE2 TLN1 PDHB SUPT4H1 TRAP1 EIF5A EIF4A1 VDAC3 PSMC4 PEPD DDX46 RNPS1 PPIL1 LAMP2 WASF2 SMC4 BRIX1 SMARCC1 PSMD4 C19orf53 TXLNG CSTB PDLIM7 TXNDC5 STAU2 CTTN RAB7A CC2D1A GTPBP4 PINX1 SNRPD2 AURKAIP1 FKBP3 DSC3 RRP15 TAF10 TARS1 C1orf52 XRCC5 KHSRP LTF HDAC7 FAM120A FLG2 RACK1 SARNP CTSH YARS1 MRPL22 OLA1 RNASE7 EIF4E LAMTOR5 PYGL ASRGL1 CCDC137 MRPL41 RPS15A RAD21 S100A14 PRDX3 DNAJC21 RSRC1 UQCRC1 VARS1 LAMTOR3 TXNL1 LRPAP1 HSPA8 LIN37 RPS29 PRKAG1 DNAJC17 YBX3 KRT33B TAB1 CNDP2 IPO4 PAICS MRPS25 CCN1 CDKN2A TAB2 NDUFA12 COX4I1 NUSAP1 DEFA1 PIN4 RHOC EMC1 MARCKS ANXA7 RAB1B VBP1 NUP107 EIF3G MRPS35 DMAP1 TOMM40 EIF4B CPNE1 IRF2BP2 CCDC12 PC TAF6 PDZD11 RBM8A VTA1 GLRX5 NDUFA13 QKI KRT31 MOGS SCAMP3 FKBP2 HK1 ANXA6 HBA1 PSMA3 AURKB ARFIP1 MAPRE2 BASP1 HMG20A PRELP SF3B2 SKA2 IRS4 RUVBL1 MIX23 APOOL CHD4 MRPL36 HSPB8 KLK7 CCT7 MARCKSL1 HMGN2 SMARCB1 DTYMK SERPINB12 EFTUD2 RPL18A NAP1L1 TMEM115 LORICRIN CDC37 SUMO3 PEX14 ZNF622 SUCLG1 HOOK3 EIF3B CANX ASDURF YWHAH RAB5B NDUFS2 SRSF1 RAB34 TOGARAM1 CEP170 PFAS SMNDC1 EDF1 TBCA MSN SKA1 FUS VTN PCNP RSU1 SRSF2 KRT14 POLD3 RAB10 COPB2 PFDN6 MRPL15 ACTG1 KRT73 PPIF APMAP PRPF38B GLRX GANAB RPS7 RSRC2 EIF4G1 NCLN NSFL1C JPT2 HNRNPH1 DLAT PPP1CA FLG MECP2 PPP1R10 RPL36A LAMTOR2 STMN1 SKA3 JPT1 C8orf33 VPS26A SYPL1 SPRR2E NASP FXR2 CCDC43 CCDC50 PSMD11 FGG CHCHD1 RAB21 MAGED1 RING1 HAX1 HDGF MAP2K1 ARF3 RRM2B FRG1 CASP14 XTBD1 MCM6 GRPEL1 DDX39B BRD2 FUBP1 EXOSC2 MFF PSAPL1 ZC3H15 CISD1 BRK1 PYM1 KRT23 IFT74 PPP4C UBE2C TUBG1 H1-6 MRPS31 CRKL EEF1B2 TRIOBP TBC1D10B HMGB2 H2AC21 LSM4 HNRNPA2B1 AP1S1 UXT GLA TUBB3 RUVBL2 TAX1BP3 MTFP1 VPS36 LCN1 PNKD EIF2AK2 NCBP2AS2 ERLIN2 CALML3 TXLNA C1QBP AP3S1 WASHC2A SEC11A CNOT7 DTD1 SNRPC RANBP1 TPD52L1 NOL12 SLIRP U2SURP PRDX2 SLC25A6 MYH4 PPIB MCRIP1 ACTBL2 HMGB3 PPAT TOMM22 TIMM13 MZT2B PPL DENR PRDX1 CNP ACTL6A NUP58 IDI1 RCN1 HPRT1 NDUFA8 TFAM SUZ12 EIF3M SF3A3 RBM25 HACD3 MPRIP IDH3A PPP2CB CYCS PGRMC1 TOMM20 DCUN1D4 STOM TOP2A PDS5B UBE2G2 STK4 MTOR CALR RRM1 AUP1 MYH3 PSMB3 SLC25A24 ATP5MK ISG20L2 LSM14A C19orf47 APOBEC3F CHMP4A NOC3L CZIB SLC25A5 PISD RPN2 TRA2B NDUFS3 CLTC CDV3 CLU ADAMTS1 SMARCD2 RPL26L1 DNAJB11 OGDH NUP42 MCCC2 DHX9 PRXL2A SMARCE1 NDUFS4 LYRM7 PNP DERL1 SELENOF ELAVL1 RPP25L MRPL11 PCBD1 ENSA PGAM5 MYH14 PRIM1 AKAP8L ANXA11 TJP2 RPS25 LGALS7 FAM107B AK2 DNAJB1 IDH3B RBBP7 SYNCRIP OAT RPS9 PHF10 LONP1 MANF HTRA2 RARS1 IMP4 PSAT1 LIN7C EPB41 HRNR RPAP3 TUBA1C H3C15 RALY GATAD2A RNF2 DVL3 NOP16 CSK RBM27 LACRT GSR HDHD5 CAND1 NUP93 TUBA1B ST13 CHTOP ACLY VAPA RAB3GAP1 ATIC SETSIP COQ8A CETN2 DDX50 PFDN2 PA2G4 NSF TUBB2A NEFM

Column: mmc2.xlsx-H1047R_vs_WT_Rep_2-Gene_Symbol
Genes (231): HNRNPD PTMA POLR2J COPS8 NDUFA10 APOOL STRAP RFC1 GAPDH POLR1D TUBB2B HMGB3 ACIN1 CGN TPD52L2 ZNF326 DIMT1 SNX2 ADNP RPL23 MRPS15 PDAP1 EIF2S3 HMGXB4 SURF6 RAD23B TMSB10 C1QBP WBP11 CSNK2B SAP18 GSTK1 RP9 APRT EEF1G MYL6 DDX41 ARL6IP4 MIF USP42 DDX39B CHD3 EIF1AY NONO TCERG1 HADHB RAB5A KPLCE COX7A2 SEPTIN11 GORASP2 PDCD5 HNRNPH3 MRPS5 MYH9 CSTA DCTN1 AP3D1 RPL37 CPSF6 PIK3R2 HSPA9 ARL6IP5 GLYR1 H1-6 PRPF19 PIP MRPS21 CDK18 PSIP1 RAB6A TUBA1A HSD17B4 RBM39 H2BC26 CCDC71 MAP3K7 RALY NUP54 GGCT ALYREF SHKBP1 RFC5 SEMG1 FIP1L1 RAB34 PRPF3 SLC25A10 S100A8 MTFP1 RAB35 DDX24 HSPA1L ARF4 SON HGS SLURP1 SNAP29 ENO2 HSPD1 SPRR1B ARF5 VDAC1 PGAM5 CBX3 PGAM1 MRPS12 MRPL34 INO80B SNRPA1 RAB1A ACAT1 NDUFA12 MRPS31 TRIOBP CHD4 PRPF40A SLC25A6 ARGLU1 EIF3B TTF1 TOP1 RIOK1 LUC7L2 KRR1 SUMO3 PPIL1 DDX52 CEBPZ EIF3F SRPK1 HACD3 TRA2B PIP4K2B HNRNPK RANBP1 EIF5A BAG2 DIPK1A RPS15 RTCB RAB14 H1-10 PSMC5 CLN6 NOP16 SF3B2 GEMIN7 VRK1 S100A9 AHNAK EBP ARG1 NDUFA6 CENPV S100A7 TPI1 RAB11FIP1 STRN PSMA4 SOHLH2 URI1 RPL10A UTP11 BRD9 PHGDH MAGED2 HNRNPDL PIK3R1 CCT8 POLR1C SRSF10 RPL10 COPS3 TMEM263 TRA2A LUC7L3 TCOF1 YTHDC1 AZGP1 CPSF4 FABP5 KPRP MRPL22 TUBB6 KHSRP PDCD6 TAF15 TXLNA HNRNPC RPL32 EIF4E2 TMA16 RPL36 ISG20L2 GEMIN2 SSR4 LYZ BCLAF1 SREK1 SOD1 CDK2 UQCRQ RPL35A DDX18 RPS19BP1 ACTN4 TAGLN2 MRPL16 TAB2 MDH1 SSR3 DNTTIP2 RPSA2 HNRNPH1 MAPRE2 ZNF146 ATXN2L PDIA6 SLC25A11 THOC1 POP7 NTPCR SERBP1 EHD1 SPTY2D1 MORF4L1 POLR2C PIK3R3 XRCC6 RPA3

Column: mmc3.xlsx-E545K_vs_WT_Rep_1-Gene_Symbol
Genes (784): SRSF9 HSD17B10 YBX3 TMEM115 NSFL1C SLC39A6 AKAP8L PDHA1 DMAP1 TSNAX FGB ALYREF DDX39B SNRPC RBBP6 IPO4 GOT1 BCAS2 BANF1 NASP ADGRE5 PGAM5 TRIOBP KRT31 SUDS3 PINX1 HK1 NUDC FLG STRN3 SART1 RANGAP1 LENG1 NDUFS3 MCRIP1 TXLNA H1-4 PIK3R3 HSP90AB1 MAP1B TUBG1 EXOSC2 GINS4 ERLIN2 AP3B1 CHD4 RPS20 ACLY MRPL2 DLD SUB1 GADD45GIP1 RPS24 CHTOP SMARCB1 TASP1 SNRPB ZYX CFDP1 HSD17B12 CFAP298 PPP1R8 SELENOF PPAT PSMC6 G3BP2 WDR83 RAB5C U2AF1 CCT2 SOD2 PPCDC FADS2 ENSA RFC1 PRPS2 THOC2 FAM50A PPIG FBRS THRAP3 PPIH VRK1 FLNA MFAP1 STAU2 RIOK1 CCDC137 RBM3 SMC1A SMARCD1 RIDA IDH3A PFKP TRMT112 PTMA SND1 PLEC DDX19A SRSF11 PPM1G NANS LSM14A PSMC3 TWF1 DHX15 DBNL SHMT2 VPS45 EEF1B2 PRKAR2A PSME1 LMNB2 LZIC RHOA RBM39 PGAM1 FKBP2 TAX1BP3 SAFB2 NUP93 CBFB GLO1 IDI1 PQBP1 PYM1 RPL29 SEPTIN11 PDZD11 EIF2A APMAP TUBB6 ETF1 SMARCC1 PPIL4 MAPRE1 TECR BPHL BAG6 PDS5B CD2AP MYG1 PRAF2 ZNF622 GNL3 ZMAT2 MYBBP1A NEFL HRNR NAT10 IRF2BP2 TARS1 CCT7 MRPS35 EXOSC7 STOM TPD52L1 DTD1 RAB5B SKA2 KPLCE NOP16 CCDC43 HSPE1 RBM25 LMNB1 DDOST HNRNPUL2 EIF4A1 CCDC50 HMGN5 H2AZ1 XTBD1 TPD52 GATAD2A TFRC MYL6B MOGS WASF3 SEPTIN8 ETFA CSTB TXNRD1 STIP1 CEP20 STAM SSB HNRNPH1 MZT2B CAPRIN1 SRRM2 NOL7 SF1 TUBB4B RPP25L TCERG1 ABCE1 LSM3 NUP58 ERP29 TOLLIP LRRC15 CLPTM1 GPKOW TUBAL3 GLRX TUBA1C NKAPD1 ATP2A1 IDH3B EXOSC4 HADH MIX23 PSME3 MDK TRIR HYOU1 TP53 TSLIG2 KPNA2 UBQLN1 POLR2J PFDN5 SMC2 CISD1 SF3B2 DDX46 NELFE AUP1 NAA50 POLR1F TIMM44 WIPF2 SNAP29 PGD ABCD3 SON TOP1 LASP1 DCUN1D4 HSPD1 PRKDC GTF2F1 PRP4K VARS1 JPT2 IGF2BP2 CCDC6 UBE2G2 ARL3 REV3L NCBP2AS2 CALML3 PPP2R1A NSMCE3 LRRFIP2 LAMTOR3 CBLL1 VSIG10L MRPS10 PIN4 PIK3R1 PSMC1 TCOF1 EDF1 CETN2 MRPL35 NDUFA6 LAMTOR2 EMD OGFOD1 MTOR CBX3 RAB29 HDGF SRSF1 KLK7 RRM2B PDLIM7 CBX5 EIF4B FASN EXOSC9 ANXA7 HMGB2 CNOT7 VPS36 PLRG1 RBM8A DIS3 OAT SEC11A CCN1 CDV3 LDHB PSIP1 SEPTIN7 TMEM126A G3BP1 RRP7A FXR2 PSMC4 HDGFL2 LRIF1 BRK1 FAF2 KRT86 PPP2CB LCOR SLC25A24 UCHL1 LAMTOR5 DNAJB12 XRCC6 CDSN POLD3 RAD23B FAM133B BAG3 GPALPP1 NOAZFP PCBD1 MSN PRDX3 TUBB3 RPA3 RSU1 GRPEL1 ARL6IP4 CZIB STRN CC2D1A URI1 CPSF6 COL25A1 RNASEH2C FNBP4 NMNAT1 GART SAP30BP PSMD11 TMOD2 ARCN1 ANXA6 POLR1A ALDH18A1 PSMC2 CWC27 S100A11 CGN VCL ELP3 TRIP13 MBD2 SRRM1 NOL12 MRPS33 MKI67 PDCD5 DLAT NCAPD2 MTHFD2 GTF2F2 EIF4A3 QKI RBBP4 ATP5MF MDC1 ZRANB2 EPPK1 LTF HSPH1 SEC13 BUB3 TMPO CISD2 MCM7 YWHAH NHERF1 IMPDH2 CSTA ATP5F1B LAMTOR4 DIAPH1 WASF2 RTRAF RBM17 SCLY RPL26L1 CPNE3 CSK CCDC92 EIF2S3 PNN PRIM1 MYH13 GLYR1 EIF2S1 AHCY SUZ12 PFDN2 PABPC4 CBR1 CLPB SMARCC2 RACK1 ARFIP1 SMC3 OGDH VDAC3 NPM1 RRM2 PRDX6 RTN3 TPP1 SMC4 SELENOI TLN1 DLST RANBP2 SLIT2 FAM107B PAICS LSM4 C19orf47 POF1B SBDS TPT1 MPRIP YARS1 STMN1 DYNLL2 DDX47 POLR2L ZC3H15 RPIA SERBP1 NUDT21 TSN CCDC117 KRT73 TMEM138 YY1 USP42 HMGXB4 MRPL22 CCDC124 ABI1 PCNP UBE2M TEX10 CAND1 ATP5MK SF3A2 ACTL6A XPO1 MLLT10 CASP14 SLC16A1 PISD PIK3R2 RAE1 TMEM33 NSRP1 RAD51AP1 SAP130 STAU1 SYPL1 FGG ETFB EIF3M RAB35 HTRA2 ATP1A1 EIF4EBP2 JPT1 ATIC MRPS15 EMC1 EIF5B UFL1 FASTKD4 RPLP0 GSTO1 NFYA RECQL5 NUCLEOLIN POLR2E DAZAP1 PFDN1 BAG2 NUDT5 CNIH4 NUP107 CAST NKTR PRDX4 CRKL EIF3G DDX24 METTL21A CTTN ATP5PB PPL TAF15 SRPRA SRPRB SFPQ GMPS VTA1 HADHB MTPN SRSF2 AP2S1 ZC3H18 SLC25A3 S100A10 PC STX5 VBP1 NUSAP1 ISG20L2 CARD8 CDC5L CHMP4A ING5 RBM10 RNASE7 AK2 POLR2M CNP HSPA9 PPP1CA CASP7 MORF4L2 REPS1 TTC1 LSM7 PRPF3 PDAP1 DACH1 POLR2C APRT UQCRC2 AP3D1 ARL6IP5 RPRD1A CCT3 AP3S1 ADAMTS1 VDAC1 SUPT4H1 SLX9 OLA1 SEC23B CPSF4 HNRNPC PDLIM1 NUCKS1 EIF3F CAMK2D HINT1 ISOC1 SNX2 NUP50 MAGOH DSTN POLDIP3 SARNP PSMA3 PPIL1 GIGYF2 TCP1 STOML2 ASDURF QPRT SCAF1 ALDOC COPS4 ACYP1 EPB41L3 LSM8 CHMP2A SPCS2 BRD7 RPF2 NDUFS2 ACAT1 HMG20A LYRM7 COPB2 RSRC1 MTHFD1 PLIN3 NOS2 CLTC CAPZA1 COA6 ATP5F1A TFAM UXT DNAJC17 TRAP1 CPSF7 LBR RPN2 ASRGL1 PEX14 PIP4K2A MRPS16 SUMO3 GANAB LEO1 VDAC2 ARMC7 IARS1 MARCKS DDX39A AIMP1 FIP1L1 RWDD4 ZNF326 C1orf52 RAB10 RSRC2 PSMD2 LIN37 PPP1R2 IMP4 EED PEPD PSAP ERH PAM16 VAPB SFXN2 RBM42 RAB34 DAG1 GSPT1 RPL37 CLINT1 TWF2 SRP54 VIPAS39 TTF1 PALLD PRPF19 SORBS2 TRIM25 PYGL MYH14 POP7 CSRP2 AURKB KRT33B BLOC1S1 SUPT3H RPL10 BLOC1S2 NDUFS5 SKA1 MAIP1 RBMX2 TOMM20 TAB1 CCDC86 EIF3B C6orf120 USP16 RNPS1 PIK3CA DDB1 RMI2 EIF4G2 ALDH7A1 FLNB KRR1 MBD3 H3C1 GOSR1 KRT72 PAK1IP1 CSNK2B TSFM VANGL2 CDCA3 CLP1 EEF2 AP2A2 ARL1 PFDN6 PIP4K2B IRS4 DPYSL3 SAFB SEC23A NDUFA13 COPS3 MCTS1 CPNE1 GLRX5 PELO CUTC MAGED2 ZNF207 DDX17 PSMC5 PFDN4 CTPS1 LSM6 SRM DSC3 LSM2 PSPC1 HACD3 COPA PAF1 WASF1 DAP RABL6 SEPTIN6 RTF1 DEFA1 BACC1 BCLAF1 EIF3D DNAJC8 S100A7 SF3B6 DNAAF10 SERPINB12 PFAS ZNF512 NOP56 DRG2 PPP1R10 DNAJC9 WBP11 GLA UBE2V1 CWC15 ACTR1A ATP5F1D INIP VPS26A PPIF H1-6 TUBA1B TAF10 UBE2C CD2BP2 PFN1 DNAJC11 SF3B4 C9orf78 TUBB EIF3L GGCT SOCS2 CTNNA1 MCCC2 APOBEC3F SLC25A11 LONP1 HBE1 ISYNA1 RAB3GAP1 NDUFA12 IQGAP1 SNW1 DHX9 STK4 MEAF6 DNM2 CBX1 HSPB8 RCN1 HMGB3 CCDC12 DDT PSAT1 PDHB CASP3

Column: mmc3.xlsx-E545K_vs_WT_Rep_2-Gene_Symbol
Genes (160): SMARCC2 CHD3 EIF1AY EEF1G EEF2 RAB21 CENPV MORF4L1 CUTC ACTBL2 APOOL PRPF38B TPI1 DDX47 SUB1 ARF4 SRP9 TMA16 SRPK1 MAPRE2 DHX15 GLYR1 YTHDF1 NOL12 TOP2A KRR1 RPL23 PRPF3 HBS1L COXFA4 RSRC1 YTHDC1 JUP KPRP PHGDH RAB1A DYNLL1 PTMA THRAP3 THOC1 HADHB POLR2J PHF10 HMGXB4 PSMC5 ACTN4 PIP HACD3 DIPK1A RAB14 ADNP NDUFA12 DIMT1 EIF2S3 MBD2 COX7A2 CLN6 STRN USP10 HNRNPDL RAB5C THOC2 PSIP1 DNAAF10 RPIA UTP23 S100A7 AHNAK S100A9 DDX52 SEMG1 RAB8A HMGA1 RPS19BP1 NEFM SOD1 FABP5 PGAM5 ABCF1 HNRNPA3 RANBP1 ARG1 EXOSC4 PRDX6 RAB34 PDCD6IP MTA2 EIF2A PDCD6 CCT8 RALY TUBA1B PPM1F PPA1 UTP11 SPRR1B POLR2C UQCRQ MRTO4 HSPBP1 CEBPZ S100A8 RPL15 HDAC1 MRPL36 EIF5A RPS17 TCERG1 CKAP2 DACH1 ISG20L2 ZNF326 BRD9 SF3A2 PSMC4 HNRNPR DNTTIP2 SNRPA1 RBM8A PSMA4 CSTA NOP16 TARS1 RBM25 MDK IFT81 ENO2 NDUFA10 HBA1 RPA3 GPS2 HNRNPH1 HAX1 ASDURF AZGP1 SEPTIN11 ARGLU1 VDAC1 POLR1A XRCC6 SMARCC1 SMARCE1 PDIA6 SF3B2 BUD13 EIF5B VRK1 SERBP1 RPL37 PURA DCD SSR4 TUBA1A ABCC11 TUBA1C STRAP HSPA1L CPSF4 PFN1 AP3D1

Column: mmc4.xlsx-Sheet1-Table_S3_E545K_interactome_proteins_with_differential_dependency_scores_compared_to_H1047R_interactome_P_0_1
Genes (42): CBFB SMARCC1 SFXN2 PIK3R1 S100A10 PPIH PPIG CAND1 ADNP WDR83 GANAB SEC11A USP42 PAK1IP1 DNAJC11 TPI1 CD2BP2 UBE2G2 GART PINX1 TMPO DNTTIP2 FIP1L1 UTP11 TRMT112 GADD45GIP1 SORBS2 SMARCB1 FAM50A MRPS15 TSLIG2 DRG2 ZNF622 SERPINB12 VPS45 RPL15 TUBG1 IMPDH2 YARS1 ALDH18A1 DCUN1D4 DDX52
